Paper: PMC9156406
Gene lists read by software from the paper's tables and supplementary files (Rummagene). Names were converted to human gene symbols, whatever the organism studied; row order is not kept.

Column: 41380_2022_1533_MOESM1_ESM.docx-1-Gene_name
Caption: (3) Avon Longitudinal Study on Parents and Children (ALSPAC, detailed block diagram in Fig. **S1**)  Supplemental Information
Genes (152): NXPH1 PKIG CYC1 FJX1 PRDX4 PCOLCE SLN NT5C3A CHCHD3 COMMD6 EFNB1 CD244 ZNHIT1 VIPR2 WFIKKN2 ROMO1 RPL12 DLX1 EEF1B2 LIMS2 ITPA LAPTM5 TGFB1 RSU1 PPP1R14B COTL1 MAF GPC3 ANAPC11 TSPAN6 UFM1 RBM4 TMEM47 TIMM17B SPRY2 LRRN1 ABHD3 TAFA1 FHL3 TNNI3 CHST11 TRIB2 GNG4 MARCKS CHRDL1 LRRC17 HSPA1L SLC2A10 RPL30 CYP26A1 VEGFC NRP1 MASP1 MGLL POU3F3 GCK ENDOG HNMT RND1 LRRTM1 PRICKLE2 UST METTL9 RHPN2 SURF2 GLRA2 MYCN WWTR1 KRT17 TLCD1 NECTIN3 MPZL1 SDC3 DPP3 LOXL1 IGFBP5 CKAP4 RPL23 SSR2 EHBP1L1 DAB2 NFKBIE BTG3 ODC1 GRIK1 SOCS2 WSB2 EVL FADS2 DCK FMNL1 PDZRN3 KCNIP1 RPL27 POLR2G SEMA5A TGFB2 HMGCS1 SDHAF1 EZR SOX2 SELENOW H2AC25 BARX2 TAC1 MACROH2A2 RNF180 SERBP1 RPS3 TTL DCAF12 MAPRE1 ELN IGSF1 SNRPB2 CHST8 SOX12 GABRG1 NT5E G0S2 DACT1 DTYMK MSI1 HS6ST2 CASK UNC13C HEYL RGS20 NPNT RNF152 RNF2 FTH1 PDE6D ITGA5 RPS4X ETV4 CXADR SNX7 BUD31 TENM1 RGS9 TRIP13 RALA CRH DNAJB1 COL6A2 BACE2 GABRA5 CD248 TBC1D10A NDUFB11 CCDC28B

Column: 41380_2022_1533_MOESM1_ESM.docx-1-Ensembl_ID
Caption: (3) Avon Longitudinal Study on Parents and Children (ALSPAC, detailed block diagram in Fig. **S1**)  Supplemental Information
Genes (145): LRRTM1 ETV4 TRIB2 PKIG GRIK1 FHL3 TGFB1 ZNHIT1 RGS20 CD248 CKAP4 SELENOW UST MAPRE1 TRIP13 GABRA5 TNNI3 TSPAN6 DTYMK TAC1 LIMS2 RSU1 SOX12 RPL27 IGSF1 RPL23 DCAF12 KCNIP1 PCOLCE TMEM47 MARCKS FTH1 WSB2 RPL30 CCDC28B TENM1 RPS4X ELN NT5E EZR RNF2 SLC2A10 RALA SNRPB2 MYCN PRDX4 UFM1 TLCD1 COL6A2 RNF152 DACT1 TBC1D10A TAFA1 RPL12 ODC1 HS6ST2 COTL1 SERBP1 RPS3 WWTR1 NPNT NECTIN3 DAB2 SSR2 VEGFC LRRN1 HEYL DCK CHST11 FJX1 ENDOG RHPN2 ITGA5 NDUFB11 EVL NRP1 EFNB1 BARX2 LOXL1 TGFB2 KRT17 GLRA2 DNAJB1 CASK WFIKKN2 TIMM17B SEMA5A MGLL PDZRN3 SDHAF1 SOX2 MASP1 VIPR2 SNX7 UNC13C POLR2G GCK HMGCS1 RGS9 CD244 CXADR DPP3 LAPTM5 PDE6D BUD31 CHCHD3 ANAPC11 CRH RBM4 NFKBIE NT5C3A RND1 FADS2 ITPA TTL COMMD6 PPP1R14B MSI1 POU3F3 CYP26A1 ROMO1 MAF IGFBP5 PRICKLE2 ABHD3 SPRY2 SLN SOCS2 G0S2 FMNL1 GABRG1 EHBP1L1 LRRC17 CHST8 GPC3 NXPH1 SDC3 CYC1 DLX1 BACE2 MPZL1 MACROH2A2 CHRDL1 HNMT RNF180

Column: 41380_2022_1533_MOESM1_ESM.docx-2-Gene_name
Caption: (3) Avon Longitudinal Study on Parents and Children (ALSPAC, detailed block diagram in Fig. **S1**)  Supplemental Information
Genes (74): PCP4L1 ATP5F1D DHDH GPRIN1 ARHGAP20 DRD1 ARHGDIG PLPPR5 PODXL2 NRXN3 MAGI1 SLC6A17 MEF2C PRKAR2B HOMER1 SERPINE2 OLFM2 NELL2 MAP1LC3A SOX4 LRRC40 TUBG1 KCND2 ADAMTSL2 RALGPS2 MAP3K10 BCL11A SCRT1 PIP5K1C TMEM163 SCN8A DPYSL4 RAB27B LRFN5 KCNK3 FLRT3 KCNA6 SKIL GRIN1 MPP7 ISL1 DCC SEMA6C PRMT6 SLIT3 RPRM PDGFB DGKB DAB1 EFNB2 LASP1 CNTN5 GRID2 SYP TENM3 ADAMTS3 TMEM108 ROBO2 NEU4 LIN7A MYT1L NETO2 CMIP WIZ PPP4R4 COL5A1 IGSF21 KLHL13 GRM7 BASP1 KCNS2 PGRMC1 GPR158 PLAAT1

Column: 41380_2022_1533_MOESM1_ESM.docx-2-Ensembl_ID
Caption: (3) Avon Longitudinal Study on Parents and Children (ALSPAC, detailed block diagram in Fig. **S1**)  Supplemental Information
Genes (69): RAB27B RALGPS2 ADAMTSL2 DRD1 PRMT6 DGKB SOX4 MYT1L TMEM163 DHDH MAP1LC3A GPR158 TUBG1 FLRT3 CMIP NRXN3 SLC6A17 ATP5F1D PDGFB MPP7 EFNB2 COL5A1 GRM7 MAP3K10 PLPPR5 KCNK3 LASP1 GPRIN1 BCL11A BASP1 LRRC40 RPRM CNTN5 PODXL2 HOMER1 TMEM108 LIN7A DAB1 GRID2 KCND2 ARHGAP20 SCN8A DCC MEF2C SYP PGRMC1 ROBO2 PLAAT1 LRFN5 KLHL13 DPYSL4 WIZ SERPINE2 GRIN1 NETO2 NELL2 OLFM2 KCNA6 ADAMTS3 SEMA6C ISL1 SLIT3 TENM3 PCP4L1 SKIL PIP5K1C KCNS2 ARHGDIG IGSF21
